Paper: PMC9329430
Gene lists read by software from the paper's tables and supplementary files (Rummagene). Names were converted to human gene symbols, whatever the organism studied; row order is not kept.

Column: 41598_2022_Article_15656.nxml--Gene
Caption: represent those with the most significant differences in β-value between RM and AA (Table **2**)  Lists of candidate genes for targeted DNA methylation analysis (|Δβ|> 0.1)RGS12SPATS2LC11orf16CCDC62TACC2MAST4EXOC6BDNTTLGR4MEIS1
Genes (10): C11orf16, CCDC62, DNTT, EXOC6B, LGR4, MAST4, MEIS1, RGS12, SPATS2L, TACC2
